Paper: PMC4938201
Source: Rummagene, which extracts columns of genes from supplementary tables. Genes are given as human symbols even where the study used another organism, and not in the table's order.

Column: 10.1074_M116.734970_jbc.M116.734970-1.xlsx-Table_S1-Unnamed_1
Caption: Supplemental Data
Genes (297): HNRNPU, ERP29, SCO2, OAT, PDIA3, SCAMP3, SURF4, HNRNPA3, HSD17B10, TOMM70, PDHX, TMEM109, TRAP1, CS, NSF, MCCC1, SLC12A2, CKB, ECHS1, VDAC1, PCCB, BCAP31, MRPL11, AARS2, EMD, MDH2, RHOT2, GATD3, GLS, ATP2A2, OCIAD1, ATXN2L, P4HB, HLA-A, ERLIN2, HNRNPA2B1, HADHA, ACSL3, SARNP, CKAP4, SNRPA, SND1, ACAT1, RTN3, FECH, ECI2, KPNB1, ALDH2, AK4, SLC25A5, NDUFB9, MRPL38, ATP5PB, SDF4, PDIA4, AGPS, RPS3, IDH3A, TSFM, DLAT, NDUFV2, IDH3B, ACADM, ACTN4, SDF2, HNRNPF, UQCRC1, PCBP1, DNAJB11, FH, RPN1, SEC22B, HSPA8, ATP5F1B, VDAC3, HSPA5, MT-CO2, SDHB, PNPT1, TIMM50, TMPO, VAPA, CCDC47, BCKDHB, STOML2, NFU1, POLDIP2, HSP90B1, RAB7A, CNP, PDHA1, HNRNPL, TMED4, SLC3A2, ITGB1, RPS5, MATR3, LRPPRC, GSTK1, LMNB1, SEC63, ALDH1B1, MRPS26, ESYT1, FAR1, NNT, SLC25A11, RPL10A, GNB1, CYB5B, SYNCRIP, CSKMT, SSBP1, HACD3, NDUFAF5, RAB14, VCP, VIM, DCD, DLST, PITRM1, NDUFA10, MRPL39, SDHA, SERBP1, RAB18, NDUFS3, MARCKS, RTN4, TUBB, GOT2, SCAMP2, PHB2, DARS2, SNAP23, HNRNPDL, PDIA6, ACADVL, SLC25A3, PC, MRPS9, MRPS23, DDOST, PRDX3, HADH, AK3, HSPE1, LRRC59, TPD52L2, SF3B3, ALYREF, ECH1, PARP1, ERH, NT5DC2, ATP5PD, MCCC2, MRPS31, HNRNPAB, SLC25A6, PGRMC1, HADHB, SERPINH1, SCFD1, MRPL47, SLC25A1, FKBP8, ACAA2, IARS2, ACTG1, KHSRP, SHMT2, CHCHD3, XRCC5, MRPL37, HSPA9, RACK1, MARCKSL1, GCSH, IRS4, PRKCSH, CLPP, DLD, HNRNPH1, PGRMC2, TIMM44, GANAB, DNAJA3, HSD17B12, DHX9, SFPQ, FAF2, BCKDHA, IGF2BP1, HSPD1, MRPS22, ALDH5A1, NDUFS8, VAPB, COX5B, SOD2, BSG, RPL7, KHDRBS1, ATP5F1A, TOMM40, CANX, NDUFAB1, MTHFD1L, DDX5, CLPB, TMED9, MRPS27, NPM1, VDAC2, HDHD5, RPLP2, KPNA2, ACACA, PTBP1, NIPSNAP2, NUDT19, HIBADH, FUBP1, MRPS7, SRPRA, CKMT1A, PDHB, ALDH18A1, YWHAE, RAB5C, AK2, UQCRC2, ETFB, CALR, GAPDH, NDUFS1, MCM3, SFXN1, NDUFS7, GNAS, LETM1, SUCLA2, SDF2L1, OXCT1, SLC25A13, ATP5ME, ETFA, HNRNPD, LONP1, NDUFAF4, SLC1A5, RAP1B, ILF2, ACO2, BASP1, NONO, ELAVL1, TUFM, ATP5PO, DDX17, ALDH7A1, XRCC6, PCMT1, RPN2, PGAM5, FAM3C, TFRC, OGDH, VAMP8, ATP5F1C, KTN1, DAP3, PTCD3, DBT, HSD17B4, NDUFS2, STX7, PCCA, SRPRB, FUS, PEX14, MRPL46, HNRNPH3, TMX1, C1QBP, PYCR2, COX4I1, PHB1, RPL11, TRIM28, AFG3L2, CBX3, GRPEL1, HNRNPK, HNRNPM, HAX1

Column: 10.1074_M116.734970_jbc.M116.734970-1.xlsx-Table_S2-Unnamed_1
Caption: Supplemental Data
Genes (199): DDOST, C1QBP, MT-ND1, NDUFA6, NDUFA11, IMMT, PCMT1, SDHB, DLST, UQCRC1, NDUFA8, NDUFB10, PCCA, RPLP2, NDUFS8, NDUFB9, PRKDC, ATP5PB, PCCB, HNRNPA3, MRPS7, DBT, SEC22B, P4HB, NDUFB11, RPL9, NDUFV2, DLAT, NDUFAF5, HSPA8, NDUFS6, HADHB, NDUFS7, LONP1, HSP90B1, NDUFB4, BCKDHA, IRS4, POLDIP2, ACAD9, MTHFD1L, STOML2, SND1, LETM1, SNAP23, TMPO, RPL3, VAPB, ATP5PO, ECHS1, HNRNPH1, HSD17B10, SLC25A11, PC, NDUFV1, CLPB, RAB5C, PDIA6, BASP1, SHMT2, ATP5PD, NACA, CHCHD3, NDUFS3, RPN1, ATP5F1A, YBX1, DHX9, ECH1, HSPE1, PRDX3, TXNDC5, SLC25A3, TPD52L2, LRPPRC, HSPD1, GANAB, DDX17, SLC25A5, NDUFB8, TRAP1, ACAT1, MARCKS, RCN2, HNRNPA2B1, HSPA1A, NDUFA2, NDUFA7, SOD2, HNRNPAB, GADD45GIP1, ILF2, ALDH7A1, NDUFAB1, BCKDHB, NDUFS2, CFL1, IKBIP, AIFM1, MCCC2, PRDX4, HNRNPM, CKAP4, GCSH, AK2, NDUFS4, HSPA5, ALDH18A1, VDAC1, CYC1, ATP5F1B, RAB1A, TMEM126B, SRPRB, IDH3A, ECSIT, ACSL3, ACACA, RAB10, NDUFA12, NDUFV3, BCAP31, NUCLEOLIN, TIMM50, TIMM13, SDHA, CALR, NDUFB7, IARS2, CS, RPS3, PDHA1, PRKCSH, SSBP1, NDUFA13, DNAJA3, COX5A, HNRNPD, PDIA4, PDIA3, UQCRC2, HSPA9, RCN1, NDUFB6, ETFB, PGRMC1, MARCKSL1, NDUFA10, DNAJB11, TIMM8A, NDUFAF4, MCCC1, PTCD3, ACAA2, HNRNPK, MDH2, NDUFA9, MRPS22, RAB7A, NDUFS1, NPM1, VARS2, NDUFB3, NDUFAF3, DLD, HADHA, CANX, GATD3, ACADM, TUFM, COX5B, HAX1, NUDT19, MT-ND5, LDHB, OGDH, OAT, GOT2, CALU, VDAC2, TOMM40, SLC3A2, ALDH2, PDHB, YWHAE, HNRNPU, LRRC59, CLPP, ATXN2L, ACTG1, ATP5F1C, VCP, NDUFAF1, RPL12, CLTC, GRPEL1, MRPS27, NDUFB1, EMD
